Paper: PMC7382833
Source: Rummagene, which extracts columns of genes from supplementary tables. Genes are given as human symbols even where the study used another organism, and not in the table's order.

Column: 12885_2020_Article_7194.nxml--Gene_Name; 12885_2020_7194_MOESM9_ESM.docx-0-Gene_Name; 12885_2020_7194_MOESM6_ESM.docx-0-Gene_Name; 12885_2020_7194_MOESM8_ESM.docx-0-Gene_Name
Caption: The entire sample of 590 was randomly split into training (117 CRC subjects and **2**)  Multivariate Analysis on the Associations of DNA Methylation Marker, MRS and Risk of CRC of Nested Case Control Study Based on EPIC-Italy Cohort95% CIPTPN12PPFIA3RNF39LOC399959MRGPRGPCDHGA1LGR6ESYT3ATHL1
Genes (8): ESYT3 MRGPRG PGGHG LGR6 PTPN12 PCDHGA1 RNF39 PPFIA3

Column: 12885_2020_7194_MOESM4_ESM.docx-0-Gene_Name
Caption: Of the **4**  Additional file 4: Table S3. Differentially Methylated CpGs between Colorectal Cancer and Healthy Normal Subjects of Nested Case Control Study Based on EPIC-Italy Cohort
Genes (6): FIGN SPEG EDAR ESYT3 VAX2 RFTN1
